Paper: PMC12368852
Source: Rummagene, which extracts columns of genes from supplementary tables. Genes are given as human symbols even where the study used another organism, and not in the table's order.

Column: bbaf432.nxml-Table_3-Protein
Genes (17): ALKBH5, CAPRIN1, ESR1, FUS, G3BP1, HNRNPD, LIN28B, METTL14, METTL3, MSI2, PTBP2, SRSF1, WTAP, YBX1, YTHDC1, YTHDF2, ZFP36

Column: supplementary_file_1_bbaf432.xlsx-PAR-CLIP_HITS-CLIP_Experiment-Protein_Name
Genes (25): ALKBH5, CAPRIN1, ESR1, EWSR1, FMR1, FUS, LIN28A, LIN28B, METTL14, METTL3, MSI2, NCBP3, PTBP2, RTCB, SNRPA1, SRSF1, SRSF2, TAF15, WTAP, YBX1, YTHDC1, YTHDF1, YTHDF2, ZC3H7B, ZFP36

Column: supplementary_file_1_bbaf432.xlsx-eCLIP_Experiment-Protein_Name
Genes (55): AARS1, AATF, ABCF1, AQR, BCCIP, DDX24, DDX42, DDX55, DDX6, DKC1, EIF3H, EIF4G2, EXOSC5, FASTKD4, FKBP4, FTO, FXR2, GEMIN5, GPKOW, GRSF1, GTF2F1, HNRNPK, IGF2BP2, LARP7, MATR3, NCBP2, NIP7, NOL12, NOLC1, NSUN2, PCBP1, PHF6, POLR2G, PTBP1, PUM1, RPS11, RPS3, SBDS, SDAD1, SERBP1, SF3B4, SLBP, SLTM, SMNDC1, SND1, SRSF7, SUPV3L1, TARDBP, TRA2A, U2AF1, UTP18, WDR3, XRN2, ZC3H8, ZNF800

Column: supplementary_file_3_bbaf432.xlsx-Protein_Specific_AUC_Score-Protein
Genes (87): AARS1, AATF, ABCF1, ALKBH5, AQR, BCCIP, CAPRIN1, DDX24, DDX42, DDX55, DDX6, DKC1, EIF3H, EIF4G2, ESR1, EWSR1, EXOSC5, FASTKD4, FKBP4, FMR1, FTO, FUS, FXR2, G3BP1, G3BP2, GEMIN5, GPKOW, GRSF1, GTF2F1, HNRNPD, HNRNPK, IGF2BP2, LARP7, LIN28A, LIN28B, MATR3, METTL14, METTL3, MSI2, NCBP2, NCBP3, NIP7, NOL12, NOLC1, NSUN2, PCBP1, PHF6, POLR2G, PTBP1, PTBP2, PUM1, QKI, RC3H1, RPS11, RPS3, RTCB, SBDS, SDAD1, SERBP1, SF3B1, SF3B4, SLBP, SLTM, SMNDC1, SND1, SNRPA1, SRSF1, SRSF2, SRSF7, SUPV3L1, TAF15, TARDBP, TRA2A, U2AF1, UTP18, WDR3, WTAP, XRN2, YBX1, YTHDC1, YTHDF1, YTHDF2, ZC3H7B, ZC3H8, ZCCHC4, ZFP36, ZNF800
